Gene lists read by software from the paper's tables and supplementary files (Rummagene). Names were converted to human gene symbols, whatever the organism studied; row order is not kept.

Genes (11): CPS1 GOT2 DLAT NAGS ATP5MF ASL ASS1 OTC ATP5F1A NADK SLC25A16
Column: EMBR-21-e50845-s002.xlsx-Sheet1-Unnamed_4
Caption: budding yeast and human orthologues of genes indicated in the figure are provided in **Table EV1**  Table EV1  Click here for additional data file

Genes (1266): AIMP1 YOD1 RB1CC1 ATG3 WRAP53 RBBP5 MRE11 ATP5IF1 AVL9 RBKS ERCC1 ERI1 CDC7 TXNL1 EXOC7 RPS23 DUS1L PARK7 RNF14 RNASEH2B HIRA NRDE2 LENG8 UBE2J2 OPLAH POLR2I IDE GET1 SDHD OAT WDR1 DDX11 RAD50 METTL1 EME1 RGP1 SETD4 SEM1 VPS36 MSRA CYB5R5 RPS19 ETFB PAN3 RPS15 RRP12 RPL15 DLAT ATP5PD DHODH RPS12 NBR1 ATG7 RPS18 NIF3L1 TFEC UBE2K PELO TUBGCP4 TTC39B AFG3L2 SRM RCHY1 RACK1 TYW1 PXMP2 TRIP11 RPL32 RPL37A ATG14 IMPACT ALG14 PSMD12 SLC35E1 RABAC1 NUP35 SERGEF C22orf39 RPL36 TGS1 DNAJC11 NAA30 IPO9 DHRS3 TBC1D20 UBE2I HASPIN MINPP1 EEF1AKMT2 VPS35 RTN4IP1 REXO1 HLTF RAD17 GPAT3 SAMD4B CZIB MAF1 TACO1 GLO1 RNF126 TBCA PCID2 MEIKIN PPTC7 ZNF598 PISD USP7 ARHGAP1 SLX9 PAICS ASCC3 TOMM70 ROGDI SUPV3L1 LCMT1 LSM1 POMT1 AHCY PSMC5 DBNL PIPOX ZFC3H1 UMPS ZCCHC7 IPO4 SNF8 QNG1 TYW2 PEMT ALG6 IFRD1 CNOT4 GALT SLC35B4 XRCC6 MED1 ZMPSTE24 CFDP1 MAD2L2 CD2BP2 ALG12 AMT XPA KIFC1 PNKD RECQL4 COPS5 RPS24 PNKP COA1 ESS2 COPS4 RIF1 TRMT1 CWF19L1 SNX8 NAXD DCAF7 G3BP1 HIBCH NOP16 ALAD PPM1L GFER PHGDH NFYA PCMT1 H4C1 RPL41 NFYB CTSA RAD1 WDR59 CRISPLD2 UBE2N MGLL TMEM165 MDC1 NALCN POLD4 BOLA1 MECR VBP1 HSPA14 BAG1 DCPH1 RPS16 STIP1 MSH6 INO80C MUTYH UCKL1 ARMH3 NUDT8 ELP1 RPL10A COQ6 OPA3 ATOX1 MON2 THUMPD1 ATP5ME MPV17 NGRN RPS15A DNLZ RPS17 PDHX NDUFV2 PUS7L MSTO1 ALDH4A1 TERF2IP SENP8 SETD6 HMBS DHX29 EIF2A SARAF RPS25 TIMM13 AASS ACP1 UQCC3 SETX SLC66A1 PNP PSMG3 H6PD SRRM1 CARNMT1 NFX1 NOLC1 CBS RPS6 COPS2 ARFGAP1 IAH1 HM13 MED10 NEK10 NBN ERCC6 HDDC2 RABGEF1 LSG1 PIGG GLRX5 SCAP SRXN1 ABCB10 SOD1 ATP5MF TKFC C19orf53 TMEM223 CHAF1A PBDC1 MTFMT POMT2 RPL19 CMBL SDHAF1 ALKBH8 CCDC47 PEX14 TSTD1 RPS27A EDEM1 SRRM2 MND1 RAD51D TCF25 FZR1 HDLBP LONP1 SLC35F5 ADHFE1 UBE2G2 OGFOD1 SRSF2 RPL17 PUS1 COA5 SQOR ALG5 SLC35F6 PEX10 WDR82 ASTE1 SETD2 SLC25A32 RRP8 SFR1 DNAJC8 CDCA8 CENPC SMG6 SET PFDN6 SOD2 DOHH MOSPD2 COQ3 MIPEP EDF1 TGFBRAP1 TMED2 PUM3 GCLM SLC25A21 GRHPR RPL23 PRC1 NCOR1 RTF1 MSH3 FAAH WDHD1 DNMT1 OTC AHCTF1 SEH1L PINX1 UQCRH ACLY RRP7A COA7 MAIP1 ERG28 PPOX ATP5PB ETFA REX1BD NFU1 WDR4 DNAJC7 MED31 LAP3 RAD54L VPS29 PGM3 EIF2B1 PIN1 TREH BECN1 TRMT61A PEX1 FANCM UGP2 RBBP8 ATG9A SETD3 ALDH5A1 UBA52 VPS18 CACTIN DSCC1 LIPT2 RPS28 RNF40 OCRL RBMX2 COX18 TATDN1 ZC3H15 ASNSD1 IPO13 MMS19 DLST NPRL2 NAGS SMARCB1 RPL38 NDOR1 CPS1 WBP4 NAA40 N4BP2 EIF3E UQCRFS1 ALG3 TBC1D13 SLX4 TMCO4 TIMELESS SLC25A42 RPL13A ZNF277 PSMF1 SMPD2 PA2G4 SLC30A1 PPIL2 IPPK TGDS DPH5 RAD54B PDCD5 GALE CLINT1 RBM8A SLC25A3 SUB1 SGO1 URI1 PNPO POLE3 COPE SLC25A19 NOP53 GMPPA MRM2 MYG1 ASCC1 PDCD6IP ZC3HC1 ALLC SDHAF2 XRCC2 ERCC4 MAD2L1 XPO5 SCYL2 MRRF RER1 CCDC82 ZNHIT1 ATOSA TRMT11 BLTP2 LSM8 PTRH2 APIP MED20 LIPT1 SLC33A1 ERGIC2 MAD1L1 USP5 ATAD5 FBXO9 ETFDH JAZF1 WAPL MEAF6 RPL12 GALK2 DRG1 WRNIP1 ACTR5 COQ5 NAA50 ABTB1 CNOT9 USP6NL DTL DHDH TMBIM4 ATP13A1 CHTF8 FHIT RNF170 TP53BP1 TTR ELP5 DUSP12 MTHFD1 AHSA1 DCPS IK ASPG CKAP5 RPL8 USP8 ISY1 GAMT BIN3 TIPIN SF3B2 TRMT44 REXO4 REV3L RPS8 NOL12 CCDC174 ATM SFT2D3 HGH1 MTO1 LTA4H MAPK7 USP14 NCS1 UBTF EDC4 NOA1 NUCLEOLIN ALG8 ROMO1 WDR26 NIT1 MED13 GART HID1 UBR7 SND1 NACA DPH2 RPL24 CDA PPIL4 TBC1D16 SH3YL1 ACP6 WDR43 OSGEPL1 MPHOSPH6 LCMT2 SERF1A HEATR3 RAP1GDS1 CCDC12 TADA1 RPA3 UTP20 AADAT PFDN5 SLC35B1 ELOF1 PITHD1 MRPL58 AP2M1 AP3D1 SPCS2 SIGMAR1 CHEK2 SSU72 SEC63 IMMT SLC25A16 SWT1 REC8 TOMM22 LEO1 RPL37 RPL11 ARV1 RPS26 COX5A RAD52 PPP1R10 TOP6BL IMMP2L RPL9 MAPKAP1 CHEK1 THADA CS PSPH NFYC AKAP10 DCLRE1A DMC1 VPS39 RABEPK TTK PIKFYVE WDR44 PRCC UBXN7 STX8 SYNE4 XPOT DIS3L2 PPP1R2 MTIF2 TMED3 DCTD TTF1 URM1 CXXC1 SREBF1 LEMD3 SDHB LONRF1 GPS1 RPSA ABCF2 HACL2 NAA20 LIG1 RPS3A PHB2 TDG BOLA3 EIF4A3 CENPS SPR ALDH18A1 COX5B CWH43 TUBGCP6 TTF2 ASS1 PEX7 ATP5F1D SKIC3 BSDC1 RNPS1 CYC1 DIAPH1 CNEP1R1 DHX35 TMEM33 WHR1 RNASEH1 TEX2 VPS45 TSC2 TOLLIP ECPAS CDC73 TRNAU1AP PPP5C COX7C USB1 SHPRH FA2H METTL23 POLK ADK KIF22 UBLCP1 ELOC PPID RBPMS MLH1 PASK DYNC1H1 ACTR8 KHDC4 SSRP1 DXO CACFD1 ATP5F1C CHAF1B JMJD7 RPL7 SBDS UBA2 SMARCAD1 H2AB1 ADSL INO80B CAT NDUFA9 UCHL5 LTN1 METTL6 PRMT3 LYAR NUP50 SIL1 XRCC5 CHTF18 METAP2 ALG9 ATP5F1A TTC17 SIRT1 HECTD2 PDXP RNF10 MARCHF6 TALDO1 EIF3J NAA38 ASCC2 TRMT112 SSX2IP CTDNEP1 SLC35H1 GOT2 CNNM4 SLC25A38 SNX1 RAD18 GLMN CNOT3 TSC1 HIKESHI GPANK1 GPCPD1 OMA1 PPIH MEMO1 PPP6C DCTN2 ACTR6 PDHB CDC40 POSTN MARCHF9 SDHA RPLP2 PEX12 ATG5 NGLY1 PYM1 TXNDC17 EIF4B CHMP5 PARN CHD3 MTRR SURF1 NSUN2 RNF13 ZGRF1 ZNRF2 NUP155 ZNF622 STK16 CYSTM1 HDHD3 MAP3K4 APRT ITPA SNRNP40 ERCC5 SRP19 FIG4 OSBPL3 HEMK1 APEX2 PM20D1 WDR6 PHF3 VPS72 ZMAT2 RBM34 MPPE1 THYN1 PSMD10 ZNF593 RPL18A MIOS CHMP6 CRYM CMSS1 VAC14 VPS25 NUP188 XRN1 RAD51 NUP88 NUDT5 UQCRC2 CTU2 RMND1 PSMA4 RPUSD2 CEBPZ MTHFR UNC50 NDUFAF7 H3-3A TYW3 CNPPD1 IDH3G YJU2 SKIC8 SACM1L RBM17 MRPL33 SPOUT1 SPO11 EMC2 PCYT2 MRPL9 GCN1 WDR24 AP2S1 DNAJC21 CLNS1A RPL29 EXO5 NUDT12 DDX31 CDK5 NADK ERGIC3 PDSS1 SYVN1 NPEPPS ZCCHC9 B3GALNT2 CHMP2A LEMD2 CWC27 PAXIP1 COX17 ALKBH1 ABHD13 ERMP1 ANLN PEX13 QTRT1 TYMS OXLD1 RPL6 RPL27A CAD RNASEK NT5E PPIL1 TLCD4 SUCLG1 PPP1R16A TMEM201 PSMD4 BRAP PDE12 GPATCH4 ATPAF2 CLN3 PGLS IBTK NAT10 PPWD1 SUCO GET3 DNPEP RPL30 PCSK9 MRM1 ELP3 SH3GL1 CABIN1 BUD23 U2SURP GRTP1 CCDC124 SORD ABAT HEMK2 CYB5R4 SLC25A26 SLC35C1 SDE2 TMEM64 XPR1 ATP23 CUL3 TRAPPC10 ATG12 SDHC USP45 ICMT RIC1 BSCL2 ADCK5 DNAJC1 UNG VTA1 UBN1 ATG10 DNMBP CTU1 DELE1 REC114 SNRPD3 PEX19 FEN1 DTD1 PSMD5 TRIP4 TMEM70 ASH2L DPH7 UQCR10 CDK11B PHF12 ABCB6 SWI5 NDUFV1 RNASEH2A MICOS10 GDA ENOPH1 SAP30BP ADCK2 AQR GFM2 SAE1 MPC1 MSH2 EMC1 PNN PDXK OLA1 PSMC3IP SLMAP COA4 AASDH CAPZB DENND11 GNL2 THOC3 TUBGCP5 BTF3 PTGES3 MOCS3 DDX52 WBP11 KRI1 PIK3C3 FAU SURF4 PSMG4 ELL GUF1 RPL21 LENG1 UBE4B GTPBP3 ATPAF1 ASL AANAT VPS11 KMT2E TSNAX METTL18 UPF1 TSG101 PATL1 RTF2 RPL18 SLC25A1 PTPA METTL4 PHB1 PAN2 SAP18 RSL1D1 UROD N4BP2L2 D2HGDH XYLB EIF2S3 CRYZ UBE3B EXO1 LTV1 ELP4 KDM1B YIPF6 THOC7 PRKCSH RPL5 EMC7 NSUN5 PDCD2 TRRAP DPH6 UVRAG PGAP1 NCKIPSD HBS1L EMC3 YME1L1 NUP93 DBR1 RPS9 PLPBP THOC5 IGHMBP2 SKIC2 RPAP2 TEX261 BRD8 POLG ISCU GID8 MKLN1 PAQR3 TXNDC9 EFL1 C1D ZSWIM7 RBSN ZC3H14 UQCC1 RAB7A RPS10 SGF29 DUS4L GEMIN2 RPL27 ACSF3 DICER1 DUS2 AFG1L PARL RWDD1 MTHFS TPP2 RPL4 METTL16 MRPL1 ASPSCR1 SRP14 YJU2B DUS3L DPH3 ATIC SC5D ATG101 TMEM115 REV1 XPC ASMTL BLCAP NUFIP1 NTHL1 EEF2 ZNRD2 COQ9 EDC3 NUP42 DENR HENMT1 FAHD1 ABCF3 HCCS MRI1 MDP1 DDX6 PMS2 MEI4 IGF2R BUD31 C1orf35 FIS1 ADI1 PEX3 FBH1 TIMM21 DNPH1 MED18 BCS1L TRUB1 METTL21C SELENOO ACOT13 GET4 RPL28 IST1 SSB XRCC3 GOSR1 SUPT6H GCLC CIAPIN1 JMJD4 METAP1 FLCN PFDN2 CHMP7 AAR2 UPF2 DDB1 UCHL3 EIF3D PFDN1 CENPX KTI12 GPD2 IDNK SRD5A1 TRMT5 IPO11 KIF5B ENDOV GPATCH1 RPS5 RNASEH2C WDR48 CHMP3 RPLP1 MIX23 POR FDPS ZUP1 MRPL49 ATRIP DGAT1 ELP2 SLC8B1 CTNNBL1 MAN2C1 BUB3 NFS1 VPS28 PPP4C ATE1 RIDA MED27 TRIT1 VPS41 PTRH1 ALYREF PUDP TRMT13 PFDN4 DAPP1 TRDMT1 PPIE DGLUCY GCNA NDUFAF1 MTRFR DNAJC24 VPS16 HSCB NUS1 VEZT PPM1G CCS EMC6 DARS2 WDR83 XPNPEP3 INPP5J GANAB DHX57 DRG2 SRFBP1 ARMC8 OXA1L IDH3A FAM32A RPS11 PLAA AURKAIP1 UBXN1 TMF1 TASP1 MUS81 ANKZF1 MDH2 ZNHIT3 CCDC86 STX16 REXO2 CTR9 PAF1 MTOR DCAF6 PPME1 RABIF XRCC4 STOML2 TRIP12 SLC12A9 AUP1 ARF6 TDP1 UBE2G1 NUP37 MTG1 RPL35A PUS3 TMEM205 ABCF1 IWS1 SUCLA2 C9orf78 VPS8 GATA6 TRAPPC8 UBE2M APTX TP53RK DPH1 WSCD1 NIT2 FAN1 POMP TERT TOMM6 MRTO4 PBLD RPL34 PPHLN1 MCTS1 DNAJC9 CNOT11 USP10 CNOT2 TRMT6 CSNK2B ADRM1 ARIH1 LMBRD2 COQ7 GPX7 TIGAR TPRKB RNF145 CLUH CHMP1B SARS2 AMD1 SRR MTAP SAMTOR LCLAT1 FDXACB1 MRGBP MAN1B1 UQCRQ GID4 EIF3H STAMBP FRG1 ATAD1 COX16 PBRM1 PDPK1 SPTY2D1 ATG13 NAT9 TSN AGMAT PSMD9 COMT CCNC NAA35 UBA5 LNPK ATXN7L3 BCCIP NEMF CLSPN RPS14 C6orf136 PI4KA UBAC2 NUDC RNF8 GSS ZNFX1 LAMTOR2 ATR MTX1 COX19 SEC61B PEX6 PRMT5 TADA3 CLPB WDR89 POLR1H
Column: EMBR-21-e50845-s004.xlsx-Table_S1-Unnamed_4
Caption: normalised colony sizes of cells grown on EMM supplemented with arginine (EMM + R; **Dataset EV1**)  Dataset EV1  Click here for additional data file

Genes (2199): UQCC1 RGP1 NOB1 BLTP2 ALG2 TAF9 RNGTT RABGGTB AASS GCH1 PMF1 COQ4 BUD23 NUP98 KRR1 ORC4 LEMD3 CENPL PDPK1 ANAPC13 MPHOSPH10 SEM1 RPL37 TAF12 EXOSC8 UTP15 USE1 TXNDC9 EXOSC1 TUBGCP3 PNPO PSMB1 NUP160 DDX23 SNX1 SCYL2 UBE4B FAAH MECR PEX19 C2orf76 DCAKD VPS35 CYCS IGHMBP2 USO1 CCT2 COQ2 HSPA9 TADA1 RPL41 MRPL16 UBE3B TIMM50 ABCE1 ATP5F1B EIF3M HSPE1 KDM1B ARCN1 MRI1 MCAT SNRNP40 MAPK7 GNPNAT1 DLAT VAMP4 POLR2D NGLY1 YME1L1 GRWD1 ASMTL TPR LENG8 SDHAF1 HLTF POLR2I POLR3B GOT2 DDX51 EDC4 RPL9 EXOC5 BAG1 NCS1 C1orf74 ARMC8 TRAPPC8 SACM1L MRPL3 UBN1 TRNT1 PIGN LRRC57 ASS1 LIG1 CD2BP2 XRN1 MSH2 CNOT11 RPL7 GTF3A RMND1 N4BP2 MON2 GTPBP3 ACOT13 PSMG3 WDR24 SLC35B1 H4C1 TSC1 SNRNP35 TSR3 DNAJC1 ABCB6 G6PD DNAJA3 YRDC GLE1 CPSF3 RPN2 PSMB4 RAD52 USP8 HEMK1 CDC20 NBAS NBN POLE3 SIRT1 SERGEF RFC3 MRPL10 UGP2 JAZF1 TXNL1 PAM16 MRPS12 C22orf39 MCM2 ZMAT2 XPNPEP3 SLU7 MRPS10 CMBL PRPF19 GLMN DHDDS ATAD1 PPHLN1 MTX1 HSD17B7 CENPC EMG1 WBP11 DHX15 TMEM258 MYBBP1A MRPL36 EXOC4 DNAJC8 BNIP1 ATG7 MMGT1 FANCM WDR33 PHGDH PITRM1 MDN1 UQCC3 UPF1 AASDHPPT SMPD2 COPS4 PFDN2 PRCC WDR12 TIMM22 METTL6 PTRH1 MRPL22 RNF145 GTPBP4 DUS2 TRMT1 NDUFAB1 AHSA1 TAF5L IARS1 ABT1 RPL29 RPL4 KNL1 VTA1 ZC3H14 LTO1 SART1 FDPS RPUSD2 EIF2B3 NVL RRM1 SLC25A26 PSMA3 METTL18 NAPRT NEMF GRHPR MRPL35 CNNM4 RPP21 PATL1 SF3B2 RPIA PPOX LSG1 CHTF8 GTF2B RPL12 CIAO2B TRMT112 SPTSSA UTP18 EIF2S2 POLD1 RPL37A INPP5J MAN2C1 PSMD7 SEC61G IWS1 CTDNEP1 WBP4 ATP5F1C ATXN10 POLR1B TBCA RPS10 TRAPPC9 PIGK NAXD FIS1 PIK3C3 POP1 SNU13 THOC2 TTC27 HSPBP1 EIF2A SF1 DBR1 RPL28 ATP5PO H2AB1 PPM1G DDX56 POLR2A CDC37 EME1 POLR2B COA4 PEX3 TELO2 PRPF8 ZC3HC1 PRP4K SRSF2 FIP1L1 PSMA6 RNF13 UNC50 URM1 ORC5 PIGS UTP25 LEO1 NSL1 GFER FBH1 ASCC2 NIF3L1 SURF1 PRPF31 QARS1 DCTD EXOSC4 TSG101 SYMPK LSM8 BUD31 FDFT1 TMEM165 U2SURP ARF6 VPS51 MRPL23 RPL27A RICTOR GCLM DHFR2 NLE1 SLC35F5 MED22 CCNC XPC PIGA TSEN34 DHX57 SLC35C1 MRTO4 OLA1 UBTF ATOX1 TGFBRAP1 COA6 GUK1 VPS39 PSMC6 MNAT1 RAE1 RNMT SRD5A1 PARS2 ABTB1 PTGES3 RPAP1 SLC25A1 CLINT1 ADRM1 CMSS1 ERCC1 PPIL1 TRIP4 PTPA SRFBP1 PELO WDR44 MRPS23 SLC25A21 ZNF277 MOCS3 RFC2 SLC8B1 LARS1 COG1 SUPT4H1 CCDC47 ALG13 ERCC2 UQCRQ FARSB UBR7 DENR TRMT13 MIPEP POLD3 KAT5 MARCHF9 RPS11 AFG2A ANAPC1 MED21 PPID MIS12 DRG1 RPLP1 DCXR PAXIP1 GAR1 NUP85 USB1 RPS18 TAF13 CDIPT PBDC1 QTRT2 PSMC1 PNO1 DPH1 TTF2 PPP4C OPLAH GPAA1 RARS2 PPT1 SLC12A9 ADI1 MED4 DTL SCFD1 TMEM64 NAF1 RPL31 SH3GL1 ETF1 SAP30BP PSMD5 RBBP6 HEATR1 RABAC1 VMA21 CEBPZ NUP93 NRDE2 PSMA1 SKP1 TUBGCP6 PFDN5 UTP11 PBLD RPL23A GPD2 MTRFR MCM6 SH3YL1 CENPX N4BP2L2 NCDN ORC1 DUS4L POLE2 RBSN DUT CHEK2 METTL1 SERF1A RPL34 SYVN1 ESPL1 LYRM7 PLRG1 TMEM254 ADAT3 ERCC8 NOPCHAP1 SLC25A38 DDX31 AASDH RPL11 PAN3 POLD2 PEX14 HSCB ATP6V1F COX20 NOC4L PSMA5 CRCP RPLP2 ZPR1 C1D EIF3B MRPL32 MTHFR VPS28 ASNS SNRPA1 THNSL1 PGLS UBE2N SOD1 RPL36 ABCF3 SF3B1 ZFC3H1 ISCA1 ALKBH8 RBM22 RABGEF1 MAU2 SRRM2 AVL9 H3-3A ATXN7L3 MCM5 SPC24 CRYZ RPL19 NUDT8 RNASEH2A CNEP1R1 TAF4 TSNAX EIF2S3 RBBP5 GSR EXOSC2 TARS2 TCF25 RCHY1 STAMBP SCAF8 ATG10 GALT VPS18 SURF6 SDHAF4 CENPQ TFEC SMC6 NOL8 HMGCR IPO11 RPP30 PRELID1 POLR2C REX1BD VPS36 CNTRL RIDA PRC1 ACP6 REXO2 YIPF6 WDR48 EIF3I CHTF18 ZNHIT6 POR ALDH5A1 DNAJC9 PUS7L SLC35E1 COPS5 SDHAF3 RBM42 SNRPC OSGEP RPS20 TADA3 NOL12 EMC1 IMMP1L FDXR CCDC86 ALG5 MED17 DDX52 DNAJC7 CCS ATRIP CDC7 KHDC4 ARIH1 KIF5B TOP3A ELP6 SEC61B PELP1 CTH IPO13 NUP214 DHX29 RPS24 PIGX RNF10 PHB2 RER1 ERH SLC25A3 PARK7 GTF2F1 CCDC82 PPP1R10 PRPF38A SFT2D3 PSMD6 IMP4 SNRPD3 EXOC3L1 MED31 URB1 TRIT1 DSCC1 TUBGCP2 GET4 TANGO6 SPTLC1 LCMT1 MRPL24 MED7 PSMF1 RPL17 STT3B CS PGD RSL1D1 CENPO NUCLEOLIN POLA2 GCN1 NUBP1 CHMP5 VPS53 MEMO1 GUF1 IPMK MRPL28 SMC2 UBA52 ATP5MJ SRRM1 CAT GPX7 PGS1 FARS2 TKFC RMI1 SPC25 VBP1 PSMB2 PSMD3 UBA2 GLRX5 CFDP1 UTP6 NHP2 VPS11 EDEM1 LTV1 NUP42 SETD2 CAPZB TIGAR SMC3 RHEB RPL23 UQCRFS1 EXO1 COQ6 RANGRF TRMT11 EIF4A3 POLR3K PEMT POLR2L EIF6 AHCY DPH2 PTDSS2 TMEM115 SEC13 FAU MRPL15 INCENP BOP1 VPS72 DDX47 COMT TPT1 CNOT1 TALDO1 EFTUD2 PIGZ ATE1 TRMT61A RPS14 FA2H PRMT5 NDUFAF7 NFYC SMN1 PPAN ACP1 NSMCE3 MARS2 CCDC12 EIF4B RACK1 EXOC8 TAF1B MRPS9 ANAPC4 TTF1 GPS1 CDC45 GFM1 GFM2 POLR2H SLC35F6 SAMM50 UBE2G2 NAA30 CKAP5 BOLA3 LIAS DPM2 DSN1 SNRPE ATG14 CLP1 TRRAP STX5 RPL21 TXNDC17 PIGT PIGQ AMD1 RABIF UQCRB WDR46 SF3A1 PHF5A GID4 RRP9 MSH6 SNRPD2 MGMT ZNHIT1 APIP CWC22 REV3L PPP6C CCNH NUP153 ATG3 CYSTM1 REXO4 RIC1 GDA RIF1 GRTP1 GPN2 DOHH ZNRF2 RRS1 C19orf53 MARS1 SCYL1 ATM EIF2B5 COA3 VPS41 DDX27 PWP1 IAH1 PRMT3 SGO1 ADK PPM1L NOP58 MTHFS TIMM9 SDHC GPANK1 LIPT2 PEX12 UBLCP1 POLR1A NPEPPS ADA NUS1 MSTO1 IMMT GLUL EXO5 RPL14 KARS1 RPAP2 STN1 CDK7 XYLB RPS26 TMEM205 THOC3 MAEA NAA35 AGMAT NDUFV2 RUVBL2 PEX7 EXOC7 ENDOV POLR2F ATOSA CTNNBL1 MRPL34 ATAD5 GART ATP5F1A UTP4 DARS1 DHDH EXOSC5 DPM3 GCNA DUS1L NAGS NUP35 APTX HJURP SRRD TERT ACD MRPS11 COQ7 TTK DNAJC2 NIT1 SDHB PPP1R2 ARPC2 NIT2 DOLK RPF2 CTSA PANK4 EDF1 CZIB SNX8 TLCD4 QRSL1 ATP6V1D STOML2 DBNL CXXC1 THUMPD1 AAMP KPNB1 ABHD13 CSTF3 PIGG DHCR7 URB2 TRIAP1 NGDN POLD4 XRN2 RFC1 MMS19 MUS81 EXOC2 DDX49 RNF126 MRPL2 TOMM22 NAA40 TRUB1 UBE2H ACTR8 NOL6 CWF19L1 SET DROSHA COPB2 CHD3 GTF2F2 PPIH RBBP8 MRGBP RAP1GDS1 MRPL30 PPIL4 RNPS1 EFL1 EMC7 MRPL17 DTYMK RPA3 ATP6V0C KGD4 FCF1 FAHD1 POLE4 PFDN1 GTF2H3 TSEN54 PSPH RPN1 EMC2 DNAJC17 DHX37 GPATCH1 SRPRA GCLC SF3B3 VPS45 NCAPH DELE1 TIMELESS RRP12 SRRT TRDMT1 CDC23 SUZ12 CCT5 RPL35A PDCD2 NAT9 TRAPPC13 TRNAU1AP TRAPPC4 DNMBP XPO1 RNF8 TERF2IP DNPEP DPH5 POLRMT ISCU MEAF6 PPIE PSMD9 BRD8 COX5A UBAC2 DHX38 UBA5 SRM RPL6 DPM1 EMC3 PC STX8 MRPL54 POLR3C SRP9 SRP68 RPS19 MTFMT MIX23 USP6NL PCSK7 BUD13 SLC33A1 ISCA2 SRP72 NOP53 POLR1H GON7 PARL TSTD1 MRPL38 ITPA SF3B4 PRKCSH XPR1 BCS1L NUP188 UBE2M ABCF1 MPHOSPH6 TMED2 RPP40 TYMS DKC1 INO80C UTP23 HEATR3 ATIC CYB5R5 SNRPD1 ZNFX1 USP39 TIMM13 ACTR2 RPL15 DHX8 PIGM RAD54B RABGGTA POLG PDHX ASH2L ACAT1 GINS2 LAMTOR1 NALCN RFT1 NCAPG PSMG4 PIGY FRG1 MSH3 WHR1 RPS28 ZUP1 GTPBP10 PSMA2 PSMC4 WDR3 BSCL2 PRIM1 AMT EXOSC10 POMT1 DAD1 SRP14 GTF2H1 POLR3F SAP18 MTIF3 MRPL27 PIGB MOGS UCKL1 IK MED27 HDDC2 ALDH4A1 MPI MZT1 LAS1L NT5E AAR2 PNP FECH GINS1 CLSPN USP10 XRCC3 NEK10 NOP10 THOC5 PEX1 EXOSC6 TIPIN PDXP WDR6 POLR2K UBE2K NUDT5 COX14 IFRD1 GTF2H4 MRPS6 RFK NUP205 DUSP12 DPH7 SIGMAR1 DHRS3 RPL10A NIPBL RPL18A DNAJC24 SLC30A1 ATG9A SLMAP TPP2 TRAPPC5 TUBGCP5 CENPK LONRF1 PIK3R4 ROGDI MRPS7 FBXO9 CYB5R4 ATP5PD TTI2 RPS13 TTC39B RPL27 TMEM208 TOP6BL NCAPD2 MTG1 MAK16 MDH2 SSBP1 RPL18 GEMIN2 METTL16 SEC63 DDX11 OPA3 CYC1 TIMM10 SETD4 SRPRB LAMTOR2 METTL23 SIL1 GTF3C5 CHAF1A CDC5L CENPS POMP TSN WDR36 SMARCAD1 CENPU NSUN5 MRPL40 NUF2 TIPRL TMEM97 OXA1L XRCC5 DCAF13 DCP1B CHMP1B EIF3J BRF1 PLPBP ABCB7 ANLN TAMM41 RRN3 BSDC1 METAP2 FHIT SGF29 IPO9 NAA38 MND1 PMPCA SPCS1 EXOSC9 DDX6 PEX10 CBS TBC1D13 WRAP53 RPS29 MIS18A UROS FLAD1 DPH3 DHODH NUFIP1 TYW2 MCM4 COA7 UQCR10 SLX9 MYG1 FBL CHCHD4 POLR1E DNAJC21 USP14 TBC1D16 ZC3H3 GMPPA SPR POSTN MPV17 PPP1R11 GANAB NPLOC4 AP3D1 EIF4A2 NOM1 SDHD RUVBL1 PCNA GTF2H5 RFC5 DMAP1 POT1 RFC4 B3GALNT2 COASY SLC2A13 LONP1 RPF1 CRYM NSMCE1 PXMP2 ZNF593 FZR1 PISD TEX2 TUBGCP4 CPS1 EIF1AD ANAPC5 RPL32 RBM8A RPS17 PRPF4 DPY30 HGH1 CLNS1A RBKS NDUFA9 IER3IP1 CDK9 LSM4 ATPAF1 CHMP2A ZNRD2 XPOT PSMC5 DDX54 CBR4 COPS3 MED10 SKIC2 GTF3C2 ESF1 NOC2L PUS1 TRMT6 DRG2 CPSF1 NGRN MEPCE ASTE1 MED20 PSMD8 DDB1 DDX24 UQCRC2 PSMA4 DAPP1 UROD C1orf35 MKLN1 PIPOX LTA4H MED8 LAMTOR3 AUP1 ARPC3 WDR26 WDR89 TRIP12 HASPIN PSMD14 UBE2C MRPL13 MDP1 D2HGDH UBA3 THADA UNG MRPS15 PAN2 HUWE1 AATF SIVA1 ALG11 CCT4 RCL1 MDC1 RPS16 MRPS16 CLN3 OAT VARS1 SYNE4 GLRX3 ALG14 WDR70 ATP5MF GID8 PTRH2 MRPS25 NTHL1 YKT6 MCM10 STK16 LARS2 RPL13 UCHL5 TSEN15 MARCHF6 MIOS ELP2 NAA20 OSGEPL1 AHCTF1 PA2G4 NUP50 RECQL4 DCLRE1A ACTR5 BRIX1 PSMD12 RWDD1 COA1 TNPO3 RPLP0 TYW3 RPE ORC6 CLPB MCMBP MCM3 SETD6 SARS2 DDX55 TMED3 SPCS3 GTF3C4 STX16 PITHD1 PGAP1 TAPT1 RPS8 DCTN2 OTC AQR SUCLA2 CENPN PM20D1 ABHD11 CDC27 NSMCE2 SND1 IPO4 NCBP3 ERI1 WDR83 IVL HIBCH ARMH3 METTL4 VEZT MFAP1 PSMC2 NUDT12 IMP3 POLE MRPS33 TAF3 PUM3 TACO1 CWH43 CTDP1 DDX46 RRP8 STIP1 SREBF1 ATP6V0B ABAT SNW1 WRAP73 HSPD1 MRM1 DLD SF3B5 SDHA TSC2 SETD3 ASCC3 RSL24D1 TRMU MPPE1 NAT10 ELP1 AADAT GPATCH4 H6PD SMC4 STX18 DIAPH1 SKIC8 RTF2 ENY2 SPO11 LCLAT1 COPS2 ROMO1 MED1 TAF8 PGGT1B VCP SSB DGAT1 TBL3 RRP7A RNASEK NHEJ1 MED13 GMPPB PDCD6IP DDX18 DHX35 SRR PEX16 DLST PRPF3 MAPKAP1 PDHB PBRM1 USP7 NDC1 TOMM70 RPS25 GARS1 EIF5 MTOR CUL3 ERCC3 TSEN2 GPCPD1 AP2S1 OXLD1 DCPS EIF5B EIF4G2 PUS3 CHMP7 DXO SDE2 PWP2 G3BP1 MTRR ATP13A1 POP5 C6orf136 CCT8L2 SAE1 RNASEH2B HIKESHI PSMD1 EBNA1BP2 HSPA5 AFG3L2 PCSK9 NAA50 COG8 KIFC1 MRPL46 GTF2E1 OXSM IDH3G MTAP EXOC1 CPSF2 PRIM2 OST4 HTATSF1 TTR ERGIC3 NOP14 TMF1 MAD1L1 NSA2 SOD2 FH MPC1 SUB1 THG1L CWC27 RPS5 CCT3 ATG12 WRNIP1 SRP54 ALG3 TMED10 CHMP3 TUFM BCAS2 AURKAIP1 AANAT RCC1 PIGC CDC42 PREB EXOSC7 CCDC174 ECPAS CMPK1 GET1 RPL13A CENPA CTU1 DICER1 WDR55 JMJD7 RTF1 TMEM70 ACTR6 XAB2 ATG101 MTREX ZNF622 VPS54 TP53RK C1QBP SSX2IP ATP6V1A PFN4 NUP54 TMEM256 GLDC RPL30 ELOF1 ATP5F1D CWC15 ORC2 TRPT1 ATP23 RPS7 DENND11 ZMPSTE24 POLR1C ECD U2AF2 TREH EIF3A MRPL19 TEX261 TPI1 USP45 TFIP11 PPTC7 REV1 SMNDC1 COX16 LIPT1 SORD FDXACB1 HSPA14 SSRP1 THYN1 RIOK2 MRPS14 RBM17 SQLE BOLA1 GTF2A2 NAA25 TAF5 NPRL2 ATP6V1H WDR74 COQ3 GTF2E2 SPOUT1 PHF3 MVK EEF1AKMT2 PHF12 NFS1 ZC3H15 COPE WDR82 CSE1L HAT1 RNASEH1 MRPS5 COX15 MRPL4 IBA57 GAMT UFD1 SURF4 WDR18 NOA1 TTC17 LIG4 ALYREF FAN1 BTF3 DRAP1 SENP8 PASK SHQ1 SAMTOR RABEPK EIF2B1 CDA GCSH SMG6 EIF3F CAD SEH1L IDH3A RBMX2 BIN3 APEX2 MTO1 RB1CC1 FNTA C9orf78 CSNK2B ATR ALG12 BLCAP RAB7A ADAT2 LSS COX7C TCP1 RPL8 PIGV PSMD13 PYM1 TRIP11 RPA1 PLAA CARS1 ATG13 ALAD PDXK ARPC4 RBM19 LSM6 URI1 LSM7 HBS1L ZDHHC23 ERG28 PMS2 MRPL11 NCBP1 FTSJ1 PGAP3 ETFA SRD5A3 NUP155 ARV1 PCID2 LSM5 VPS8 ESS2 PIGW WDR59 RRP15 LSM2 POLR3D PSMD10 PAF1 GALE CRISPLD2 PPAT COX10 SART3 POLH SYF2 MRPS21 TDG RAD18 PIGH PAQR3 MRPS2 GOSR2 ZGRF1 NFYB THOC1 NUP107 TOLLIP KRI1 NDC80 CDK5 SLX4 WSCD1 SCAP NDUFV1 TAF11 CACTIN PET117 RPL7A ERCC4 CNOT4 CHEK1 DCAF6 ZNHIT3 AK2 POLR2G ATP5IF1 NCKIPSD UTP3 CDK11B NOL10 ERCC5 TRAPPC1 TSR1 UTP20 RPS2 TGS1 CCNDBP1 ABCF2 DNTTIP2 MUTYH IDNK GTF3C1 ICMT PIKFYVE RAD51 EIF2S1 SUPT16H UMPS VPS25 PRDX5 DDX10 NACA MRPS17 SDAD1 TMCO4 SUPT5H VAC14 UBXN7 AIMP1 EIF3D ERCC6 SUPT7L LNPK GPATCH11 NFATC2IP DNMT1 RPS3 EIF3E PARN BDP1 ARHGAP1 RBM28 RPL24 ATP5PB SARS1 PPWD1 PSMB7 GMPS ADSL GTF3C6 MED6 IMMP2L PPP1R7 COG4 MICOS10 RAD50 SETX HM13 FXN RNASEH2C MCTS1 TEX10 ACO2 ADCK1 DPH6 PPME1 PSMD2 TTI1 DMAC1 VPS29 ASCC1 NSF SLC25A32 PDE12 CDC40 PDSS1 POLK NFX1 VPS52 WDR43 BECN1 ETFDH TP53BP1 GPN3 TBCD SIN3A EDC3 BUB3 TRMT44 GPI VPS16 HID1 MRPL41 GPN1 PRPF18 RAD51D PEX6 HLCS CCT7 INO80 ZCCHC7 ORC3 MRPL58 SPCS2 PSAT1 CDCA8 TMEM223 BRAP NARS1 NFYA FPGS EIF2AK4 POLR3H NSUN2 GBF1 SAMD4B NOP2 MAIP1 AP2M1 METTL21C METAP1 RPS23 DNA2 COQ9 NIFK MRPL43 RPS27A CCDC59 UBE3D NASP CWC25 PPIL2 SHPRH ZCCHC9 MTIF2 ISY1 ASPSCR1 SRXN1 PDCD11 HEMK2 ANAPC11 ERGIC2 EIF3H ZNF598 GET3 ACSF3 RAD54L OGFOD1 OSBPL3 TATDN1 GPAT3 PGM3 TBCEL RPS15A COG3 DUS3L SF3A2 CCDC124 NIP7 RBM34 TBCB TMEM33 SLC25A19 ZSWIM7 ANAPC10 CTU2 ATP5PF NAE1 SUPT3H SNF8 PINX1 GINS4 NOP9 TRMT5 MAF1 IPPK PRPF6 NSRP1 XPO5 NADK CDC123 ELP3 MRPL33 LAMTOR4 SRP19 UCHL3 ALG6 XPA COQ5 VMA12 KNOP1 SLC35B4 CIAPIN1 CTR9 DIS3L2 SUGT1 CENPW NCOR1 FIG4 RPS9 RBM25 ASPG PCYT2 QNG1 NUP37 COPB1 SELENOO IST1 DTD1 PSMD11 TAF10 NPRL3 ARFGAP1 ETFB EXOSC3 UQCRH ASL ELAC2 EEF2 RIOK1 MRPL12 RPL35 PCF11 UPF2 PHB1 ALG8 MASTL POLR3E PI4KB SLC66A1 COX19 EIF3G IGF2R GATA6 CMC4 YJU2B TASP1 NOC3L POP4 SUPV3L1 BYSL MCM7 DIMT1 NRBF2 PPP5C CRNKL1 TOPBP1 LENG1 COG2 NBR1 FTSJ3 USP5 MAD2L1 CLUH FEN1 ENOPH1 EPRS1 PRPF39 ATPAF2 RNF14 POLR3A PRDX2 MPC2 SMC5 YARS2 PFDN4 TBC1D20 HDHD3 KIF22 KTI12 PFDN6 MGLL NARS2 NOLC1 PIN1 ACSS1 ELP5 TSFM SUPT6H ALLC RNF170 ATP5ME XRCC2 RTN4IP1 KDSR SPTY2D1 NADSYN1 ERMP1 PIGO TDP1 CARNMT1 MRPL9 PPCS CENPH MOSPD2 RPS12 MLST8 TGDS GEMIN7 MED11 LYRM4 ALKBH1 PAICS PDCD5 NUP88 LAP3 MSMO1 DHPS MAP3K4 RAD17 TMBIM4 CDC73 GLO1 XRCC6 SF3A3 UBE2I RCE1 MED14 CENPT THOC7 NMD3 UBXN1 RRP36 UBE2J2 EMC6 MRPL49 ELOC WARS1 DARS2 DAP3 SMARCB1 HECTD2 PNN PNKD BMS1 UBL5 PFAS SUCLG1 NOL11 GNB1L ALDH18A1 EMC4 SKIC3 COA5 PLPP5 MAD2L2 NUDC TMEM201 PNKP SNRNP200 IARS2 FLCN CHAF1B ADCK2 NFU1 FAM32A CNOT2 MED18 PAK1IP1 ABCB10 TSR2 ATP5MK RPS3A UBE2G1 WDR75 CDC26 TIMM21 COX17 NEDD8 COG6 OCRL COX5B NOP56 SQOR TPRKB DGLUCY TYW1 PUDP POLA1 NOL9 GPKOW SNRPF DR1 WDR1 MRRF ANAPC2 SARAF RBX1 CDT1 LTN1 AKAP10 ALG9 CENPP YOD1 RDH14 SDHAF2 TXNL4A SNRNP27 CNPPD1 DCP2 POMT2 EIF2B2 QTRT1 GALK2 EIF2B4 NDOR1 CPOX PCNT LYAR PIGP SLC25A42 GINS3 HACL2 GSS LMBRD2 CDC6 MAN1B1 RPS6 SFR1 POLR1D PEX13 CUL1 MVD CDC16 CACFD1 DPAGT1 PSMD4 WAPL LEMD2 TIMM44 MINPP1 DNPH1 PIGU ACLY BCCIP RPL5 RPL38 HIRA HDLBP MTHFD1 DCAF7 NUP58 MRPS35 TTC4 WDHD1 SWT1 PIF1 NDUFAF1 POLR2E PPP1R16A CHMP6 MLH1 RAN KMT2E EARS2 NUTF2 LSM1 ELL LSM3 MSRA CABIN1 IMPACT CENPI UVRAG PI4KA RPS15 DIS3 KIN APRT IDE REXO1 SUCO ELP4 FARSA NSDHL AFG1L RPSA ADCK5 OMA1 GOSR1 SLC35H1 SEC62 MRE11 HMBS DEPDC5 CNOT9 PSMC3 RPS21 WARS2 MRM2 MRPL44 GATB JMJD4 MRPL47 SBDS DHX16 GNL2 XRCC4 HYOU1 DDOST NOP16 PIGL PES1 INO80B ANKZF1 COX18 RAD1 COG5 ASNSD1 RINT1 IBTK WDR4 HENMT1 CNOT3 SLC25A16 RPTOR HCCS GTF3C3 RNF40 CYP51A1 ATG5 SSU72 SC5D MRPL1 KIF11 YJU2 RPL22 RANGAP1 TRAPPC2L TAF2 LCMT2 DNLZ BTAF1 DCPH1 COPA SWI5
Column: EMBR-21-e50845-s007.xlsx-Table_S4-Unnamed_4
Caption: environmental stress response (CESR) (Chen et al, 2003), regardless of arginine supplementation (Fig 4A; **Dataset EV4**)  Dataset EV4  Click here for additional data file

Paper: PMC7645267
